Paper: PMC8037891
Source: Rummagene, which extracts columns of genes from supplementary tables. Genes are given as human symbols even where the study used another organism, and not in the table's order.

Column: 12957_2021_Article_2229.nxml--Gene_symbol_and_name
Caption: coexpedia database and selected molecules with a score greater than 2 for enrichment (Table **5**)  Co-expressed genes with MSNPECAM1RAB31PPP1R18ENTPD1CSF2RBRBMS1ITGB2QKIPTPRCCHST15ST3GAL1RASSF2WIPF1THEMIS2CD53RAC2HCLS1SRGNCHST11HLXWASPLEKHO1SLADOK3RFTN1GNB4ETS1SERPING1GMFGASAP1GPR183SAMSN1FAM129ALY96CD40ROBO1FAM49ACORO1ALCP1
Genes (39): ASAP1, CD40, CD53, CHST11, CHST15, CORO1A, CSF2RB, CYRIA, DOK3, ENTPD1, ETS1, GMFG, GNB4, GPR183, HCLS1, HLX, ITGB2, LCP1, LY96, NIBAN1, PECAM1, PLEKHO1, PPP1R18, PTPRC, QKI, RAB31, RAC2, RASSF2, RBMS1, RFTN1, ROBO1, SAMSN1, SERPING1, SLA, SRGN, ST3GAL1, THEMIS2, WAS, WIPF1
